Gene lists read by software from the paper's tables and supplementary files (Rummagene). Names were converted to human gene symbols, whatever the organism studied; row order is not kept.

Genes (229): HSP90AA1, KIAA1191, PRKCQ, BRCA1, CDC20, CAMK1, NEK4, TOP3B, CSNK1A1, ECT2, MBD3, ANKMY2, THOC3, POT1, USP22, TTI1, DDX17, DNAJA2, ACTB, KLF3, DARS2, SFPQ, TFEB, FANCE, CCNB1, FOSB, SUDS3, UBTF, HSPH1, GMIP, ATF1, RPS15A, PACSIN1, ARHGAP9, DSG2, SRSF9, JUND, PTGES3, RRAS2, RAD54L, EIF3G, PIAS3, NDC80, RPL34, GTF3C3, CDC73, ASF1B, PRPS2, STK26, E2F2, PDCD2, SLC7A10, GDAP1L1, POLA1, TRMT5, RARRES2, PARP3, USF2, UBE2A, NFATC2, GAMT, AHNAK, KIF4A, BZW1, PITX1, SRM, TP73, PIK3CB, PCNA, TAF2, LYPLA1, SGO1, YY1, ENO2, MAGOHB, TOX4, CDC23, HMGB3, TSG101, DAW1, TEAD3, CSTF2, RFC3, SRSF6, MAP4K3, XPO1, ATG16L1, SNW1, AMPD2, BCL11A, ARHGAP21, PPARG, GNMT, HMMR, PNPO, DOCK2, SPA17, ARHGAP15, LCP2, TNPO3, TCF7, PALM, PEBP1, PARP4, BAIAP2L1, GAPDH, MASTL, MSH2, CENPF, ORC1, RAB10, IQCH, MCM2, PABPC1, POLE2, SYNE1, CTNNA1, CDCA8, VRK1, HMGN3, DUSP22, CDK16, CLSPN, EZH1, FHL1, PI4K2B, IQSEC3, AHSA1, LMNB1, LSG1, LDHA, PHF20L1, NEK2, CBX3, TPI1, HSP90AB1, PFKP, PKM, CEP85, ACTR3C, TUBB4A, ERMP1, HNRNPM, MXD1, CACYBP, RPAP3, ORC6, RAB38, RPS10, ABCC8, RFC5, PUS7, MCM4, IGF2BP2, SNRNP70, E2F3, CERK, CSE1L, PRMT5, KLF5, AURKA, RPL21, TBX2, PMS2, FOXM1, PPM1F, DCLRE1B, SENP1, ESR1, PALB2, CDK2, MET, AIMP2, PABPC4, BIN2, NUP107, DARS1, RPL26L1, ABCC1, POMT1, PKMYT1, EPHX2, LRRC40, NCAPG, CDC45, VRK2, STAT5A, TOP2A, BRMS1L, LRIF1, ERCC1, PAICS, RAD18, EZH2, RNASEH2A, GRHL2, RCOR1, TRIP13, RAD51, PSMD10, RFC2, PAFAH1B1, SLF1, ADSS2, MSH3, PGRMC1, RHPN2, PNCK, DHX32, GBE1, NFATC1, PRKAR2B, PARP2, RBBP8, CHMP2B, CCNE1, NSMCE4A, RAD51AP1, NFE2L3, RPA3, TBX15, ORC2, CIRBP, E2F1, PTPN5, DMC1, TF, RPRD1B, EPAS1
Column: 41598_2023_37836_MOESM1_ESM.docx-0-Gene_name
Caption: telomere-associated DEGs could distinguish well between normal and pancreatic cancer tissue samples (Supplementary Fig. **S1**)  Supplementary Information

Genes (230): TSPYL1, RPL10A, CLIC3, NAA30, TCEA1, HDGF, FANCD2, RPS11, YES1, NAA35, ATP2A2, PIK3CD, LSM11, YY2, EXO1, WEE1, ATAD2, KLF15, YWHAG, TFAP2A, TSPYL2, MKI67, ADPRH, FOXD2, ALDOA, CSNK1G3, ZSWIM7, RPS10-NUDT3, UEVLD, RMI2, DSCC1, ANXA1, SNX22, CCT2, TERF2IP, FANCA, CHMP4C, ADSS1, RUVBL1, CCT6A, PGM2, H4C8, BRSK2, SFR1, DPP3, TAL1, CEBPA, RAD21, ARHGAP42, INCENP, WDHD1, EWSR1, FES, PAX5, DMAP1, BUB3, ZNF827, DHFR, TCF7L2, DOK2, CHMP7, RAD54B, CTC1, BLM, SETSIP, ARRDC5, ZNF32, FBXO22, PTMA, NAGS, RAC1, VPS39, SEC24B, FEN1, NAP1L1, PLOD2, STIP1, BRCA2, H4C14, NOS3, MPHOSPH6, PPP1R10, HIC1, CCAR2, TBCD, RPL26, ARHGAP12, PIF1, MECP2, CDK9, PLK1, SF1, CCNE2, ALPL, ARF6, ANAPC1, CABP4, MED14, ARHGAP45, PRIM1, REPIN1, FLI1, DNA2, RPS27A, DUSP11, PLCB2, ZSCAN4, DNAJC9, TRIM16, TOPBP1, SUN1, CDK1, AP2A2, ZBTB48, FANCM, HCLS1, ANXA2, UPF3A, NSMCE2, RPN1, NEK7, PRIM2, ADK, IGF2BP3, CCDC43, OPA1, SLC39A10, HK1, CLIC1, BRIP1, CAPRIN1, GNL1, RHBDL2, LRRC25, NUDT21, USP39, HMGB2, S100P, DPY30, PPME1, NHEJ1, RAD51B, CD7, PIK3R4, SLC7A11, MAP4K2, ATR, CDC25A, PLCG2, CCNA2, ATAD5, ZGRF1, TRIM7, DLG2, XRCC2, TAGLN2, RPS28, CSTF2T, RCC1, RECQL4, PDK1, UCHL1, H3C12, AURKB, POC1A, TMX1, VAMP2, RFC4, MAP3K3, SENP2, NAA15, HUS1, RAB6A, HMGA2, BARD1, MAPK15, PRMT2, NAF1, RPS27, ZC3HAV1L, FOXN2, DNAJA4, MRPL49, RPS23, FANCI, ELOVL6, USP20, H3C10, PDCD4, PLCB3, TOP1, SYK, DOC2B, SUV39H2, GINS3, IKZF1, YWHAZ, EVL, HAAO, PRKCB, GCSH, KPNA2, C1D, ARL5B, PPM1K, SLC25A6, RRM1, GATA2, ARF4, EME1, CHEK1, RACGAP1, PRMT3, TDRD10, RMI1, FANCB, ATG16L2, HSP90B1, DLAT, PLCD3, ANXA8L1, OLA1, LRR1, CENPO, NCAPD3, RTEL1, GMPS, CCT5, HMGA1, RYK
Column: 41598_2023_37836_MOESM1_ESM.docx-0-Gene_name_1
Caption: telomere-associated DEGs could distinguish well between normal and pancreatic cancer tissue samples (Supplementary Fig. **S1**)  Supplementary Information

Paper: PMC10313686
